Gene lists read by software from the paper's tables and supplementary files (Rummagene). Names were converted to human gene symbols, whatever the organism studied; row order is not kept.

Genes (13): APOA4, F9, C5, BTD, MBL2, CD44, KNG1, PRG4, LRG1, C4A, HBG1, ITIH1, C1QB
Column: 41598_2023_Article_35930.pdf-4-Gene_Symbol

Genes (13): C5, BST1, CLEC3B, ITIH1, ATRN, PIGR, GSN, MASP2, HBG1, FGA, C3, MBL2, LRG1
Column: 41598_2023_Article_35930.pdf-5-Gene_symbol

Genes (10): PRG4, APOB, APOC1, SERPINA3, APCS, MBL2, APOE, LCAT, ITIH1, LRG1
Column: 41598_2023_Article_35930.pdf-6-Gene_symbol

Genes (23): F9, CFH, SERPINA3, MASP2, PRG4, PTPRJ, LCAT, VTN, C5, C4BPA, TF, KNG1, C3, HBG1, GSN, PROS1, APCS, TTR, CLEC3B, APOB, BST1, FGA, ADIPOQ
Column: 41598_2023_Article_35930.pdf-7-Gene_symbol

Paper: PMC10287637
